Paper: PMC8837953
Source: Rummagene, which extracts columns of genes from supplementary tables. Genes are given as human symbols even where the study used another organism, and not in the table's order.

Column: nutrients-14-00435.nxml--Gene
Caption: Tokyo, Japan. Primers were purchased from Life Technologies Italia (primers sequences are reported in **Table 1**)  List of primers sequences. FW: forward primer; REV: reverse primerGAPDHREVCBSCTHALPBSPWNT16SMAD1WISP1
Genes (7): IBSP WNT16 CTH SMAD1 CCN4 GAPDH CBS
